Source: Rummagene, which extracts columns of genes from supplementary tables. Genes are given as human symbols even where the study used another organism, and not in the table's order.

Genes (1055): AADAC ABCA1 ABCA10 ABCA6 ABCA8 ABCA9 ABCC9 ABHD14A ABHD5 ABI3BP ABL2 ABLIM1 ACKR3 ACSL4 ACTA2 ACTG2 ACTN1 ACTN4 ACTR3 ADAM12 ADAMTS1 ADAMTS12 ADAMTS15 ADAMTS2 ADAMTS4 ADAMTS8 ADAMTS9 ADAP2 ADCY3 ADD3 ADGRF5 ADGRL3 ADH1B ADIRF ADM AFAP1 AGTRAP AHCYL1 AK4 AKAP12 AKIRIN1 AKR1C1 AKR1C3 ALDH1A1 ALDH1A2 ALDH1A3 ALDH2 ALOX15 AMD1 ANGPT1 ANGPT2 ANGPTL1 ANGPTL2 ANGPTL4 ANGPTL5 ANK2 ANKLE2 ANKRD28 ANTXR1 ANXA1 ANXA3 ANXA4 AOC3 AOX1 AP2S1 APOD APOL1 APOLD1 AQP1 ARAP2 AREG ARF4 ARHGAP21 ARHGAP29 ARHGAP42 ARHGDIB ARHGEF12 ARHGEF17 ARID5B ARL4C ARL6IP5 ARPC2 ASPHD1 ATOX1 ATP13A3 ATP1A2 ATP1B1 ATP1B3 ATP2B1 B4GALT1 B4GALT5 BACH1 BAG3 BASP1 BAZ1A BCAM BCHE BCL3 BDKRB1 BEX3 BHLHE40 BICC1 BICDL1 BIRC3 BLVRB BMP2 BMP5 BSG BST2 BTG3 BZW1 C11orf96 C12orf75 C16orf89 C1GALT1 C1QTNF1 C1QTNF3 C1orf122 C1orf21 C2 C3 C6orf132 C7 CA12 CADM1 CADM3 CALB2 CALR CALU CAPN2 CAPZB CASQ2 CAV1 CAV2 CBLB CBR3 CCDC102B CCDC107 CCDC71L CCDC80 CCL2 CCN4 CCN5 CCNL1 CCNYL1 CCT2 CCT5 CD151 CD200 CD248 CD34 CD44 CD55 CD82 CD9 CDC42EP5 CDH11 CDH13 CDH6 CDKN1A CDKN1C CDKN2C CDV3 CEBPB CELF2 CEP126 CERCAM CES1 CFB CFD CFI CHD1 CHI3L1 CHN1 CHRDL1 CISD1 CITED4 CKAP4 CKB CLDN1 CLDN15 CLEC11A CLEC3B CLIC3 CLIC4 CLIP1 CLMN CLMP CLTB CLU CNKSR3 CNN1 CNN2 COBL COL10A1 COL11A1 COL12A1 COL14A1 COL16A1 COL18A1 COL3A1 COL4A1 COL4A2 COL5A1 COL5A2 COL5A3 COL6A3 COL8A1 COLEC12 COX4I2 COXFA4L2 CPA4 CPE CPQ CPXM1 CPXM2 CREB3L1 CREG1 CRIM1 CRISPLD2 CRYAB CSNK1E CSPG4 CSRNP1 CSRP1 CSRP2 CTHRC1 CTNNAL1 CTSB CTSF CTSK CTSL CTTN CUX1 CXADR CXCL1 CXCL12 CXCL14 CXCL2 CXCL6 CXCL8 CXCL9 CYB5R3 CYBRD1 CYCS CYP1B1 CYP7B1 CYSTM1 DAB2 DBN1 DCBLD2 DDAH2 DDR2 DDX21 DES DGKH DHCR24 DHRS3 DIO2 DKK3 DLC1 DMD DMKN DNAJC15 DOK5 DPT DPYSL3 DRAM1 DSC3 DSE DSG2 DSP DUSP5 DUSP6 DYNLT1 EBF1 ECE1 ECM1 ECM2 ECRG4 EDIL3 EDNRA EDNRB EFEMP1 EFEMP2 EFHD1 EFNA5 EFNB2 EGFL6 EGFR EGLN3 EGR3 EHD1 EIF1B EIF3A EIF3B EIF3J EIF3M EIF4A1 EIF4A3 EIF4E EIF5A ELL2 ELOVL5 EMB EMILIN1 EMP1 ENAH ENC1 ENO1 EPAS1 EPHA3 EPHB6 EPHX1 EPS8 EPSTI1 ERRFI1 ESAM ESR1 ESYT2 ETF1 ETS1 ETV7 EVA1B EVA1C EXT1 EZR F10 F2R F3 F5 FADS3 FAM110C FAM114A1 FAM13C FAM162B FAM177A1 FAM20A FAM20C FAP FARP1 FBLN1 FBLN2 FBLN5 FBN1 FBXO2 FBXO32 FCGRT FGF2 FGF7 FGL2 FHL1 FHL2 FIBIN FILIP1L FKBP10 FKBP11 FKBP1A FLNA FLNB FLNC FLRT2 FMOD FNDC1 FOSL1 FOSL2 FOXC1 FOXC2 FOXO1 FOXO3 FRMD6 FSCN1 FST FSTL1 FXYD1 GADD45A GALNT1 GALNT18 GALNT9 GAS1 GAS7 GATA6 GBP1 GBP3 GCLM GDI2 GEM GFPT2 GGCT GGCX GGT5 GJA1 GJA4 GJB2 GJC1 GK5 GLIS3 GNG11 GNG5 GNL3 GOLM1 GPC3 GPC6 GPNMB GPRC5A GPX3 GPX7 GPX8 GREM1 GSN GSTM3 GSTM5 GTPBP4 GUCY1A2 GUCY1B1 GXYLT2 GYPC HACD1 HAPLN3 HAS1 HAS2 HDLBP HEG1 HERPUD1 HES4 HIF1A HIGD1B HIVEP3 HK2 HLA-DRB1 HLA-DRB5 HMGA1 HNRNPA1 HNRNPAB HNRNPC HNRNPF HOMER1 HOPX HP HRH1 HSD17B6 HSPA5 HSPB6 HSPD1 HSPE1 HSPH1 HTRA1 HTRA3 ICAM1 ID4 IER3 IER5 IFI16 IFI27 IGF1 IGFBP2 IGFBP4 IGFBP5 IGFBP6 IGSF10 IKBIP IL18 IL1R1 IL1RAP IL20 IL32 IL6 IL6ST IMPA2 INHBA INPP4B INTS6 IPO7 IRAG1 ISG15 ISLR ISYNA1 ITGA1 ITGA11 ITGA7 ITGA8 ITGAV ITGB5 ITGB8 ITGBL1 ITIH3 ITLN1 ITM2A ITM2C ITPKC KCNA5 KCNJ8 KCNK1 KCNK3 KDELR1 KDELR2 KDELR3 KDM6B KHDRBS3 KIAA0040 KIAA1217 KIF26B KLF2 KLF4 KLF5 KLF6 KLF9 KLHL23 KLK11 KLK7 KRT10 KRT18 KRT19 KRT8 KTN1 LAMA2 LAMB1 LAMC3 LAP3 LDLR LEPR LGALS2 LGALS3BP LHFPL6 LIF LIMCH1 LMAN1 LMCD1 LMO3 LMOD1 LOX LOXL1 LOXL2 LPL LPP LRP1 LRRC59 LRRFIP1 LRRN4CL LSP1 LTBP2 LTBP4 LUM LURAP1L LXN LY6E LZTS1 MAFB MAFF MAGED1 MAP1B MAP2K3 MAP3K20 MAP3K8 MAP4K4 MAPKAPK2 MARCHF3 MARCKS MARCKSL1 MAST4 MAT2A MATN2 MCAM MCL1 MCTP2 MDFI MDK MEDAG MEF2C MEST MET METRNL MFAP2 MFAP4 MFAP5 MFHAS1 MFSD2A MGST1 MIDN MMD MMP11 MMP14 MMP2 MPZL1 MRC2 MRPL32 MRPS6 MSANTD3 MSLN MSRB3 MT1E MT1M MT1X MXRA5 MXRA7 MXRA8 MYC MYDGF MYH11 MYH9 MYL9 MYLK MYO1B MYOC MYOCD MYRF NABP1 NAMPT NAV1 NBL1 NCK2 NCOA7 NDUFC2 NDUFS5 NECTIN2 NEGR1 NET1 NFATC1 NFATC2 NFE2L2 NFE2L3 NFIA NFIB NFIL3 NFIX NFKB1 NFKBIA NFKBIZ NIBAN1 NID1 NIFK NME1 NNMT NOC3L NOLC1 NOP16 NOP56 NOP58 NOTCH3 NOVA1 NPDC1 NPNT NPY1R NR4A1 NR4A3 NREP NRGN NRIP1 NRP2 NSG1 NT5E NTM NTN4 NTRK3 NUAK1 NUCB2 NUCLEOLIN NUFIP2 NUPR1 NXN OAF OAZ2 ODC1 ODF2L OGN OMD OSBPL8 OSMR OSR1 OSTC OTUD4 P2RY14 P3H1 P3H4 P4HA2 P4HB PAG1 PALLD PANX1 PAPPA PARD6B PARK7 PCDH18 PCDH7 PCOLCE PCOLCE2 PDCD5 PDGFA PDGFC PDGFRA PDGFRB PDGFRL PDIA3 PDIA6 PDK4 PDLIM1 PDLIM2 PDLIM4 PDLIM5 PDLIM7 PDPN PFDN2 PGAM1 PGM3 PGM5 PHLDA1 PHLDA2 PHLDA3 PHLDB2 PHPT1 PI16 PID1 PIK3R1 PIM1 PIM3 PKM PLA2G2A PLAAT4 PLAC9 PLAU PLAUR PLBD1 PLCB1 PLCE1 PLEKHH2 PLK2 PLK3 PLN PLOD2 PLTP PLXDC1 PMAIP1 PMEPA1 PMP22 PNPLA8 PODN PODXL POSTN PPA1 PPFIBP1 PPIB PPIC PPP1CC PPP1R12A PPP1R12B PPP1R14A PPP1R14B PRDX2 PRDX4 PRDX5 PRDX6 PRELID1 PRELP PRG4 PRKCI PRNP PROCR PROS1 PRRC2C PRRX1 PRSS23 PSMA4 PSMA7 PSMB5 PSMB8 PSMB9 PSME2 PTEN PTGDS PTGER3 PTGFR PTGFRN PTGIS PTGS2 PTK2 PTK7 PTN PTP4A3 PTPRF PTTG1IP PTX3 RAB13 RAB31 RAB7B RABAC1 RAI14 RAMP1 RAN RARRES1 RASL12 RASSF8 RBBP6 RBBP8 RBMS1 RBMS3 RBP4 RBPMS RCAN2 RCN1 RCN3 RDH10 RECK REL RELB RERGL REXO2 RFLNA RFTN1 RGCC RGS2 RGS4 RGS5 RHOBTB3 RHOU RND3 RNF152 RNF24 ROBO2 ROCK1 RPS6KA3 RRBP1 RSL1D1 RSPO3 RTRAF RUNX1 RUNX1T1 S100A10 S100A13 S100A16 S100A4 S1PR3 SAMD4A SBNO2 SBSPON SCARA5 SCN7A SCPEP1 SDC4 SDCBP SEC31A SELENBP1 SELENOP SEMA3B SEMA3C SEMA3D SEMA5A SEPTIN11 SEPTIN4 SERBP1 SERPINB2 SERPINB8 SERPINE1 SERPINE2 SERPINF1 SERPINH1 SEZ6L2 SFPQ SFRP1 SFRP2 SFRP4 SGCA SGIP1 SGK1 SGMS2 SGPP2 SH3BGRL SH3BP5 SH3D19 SH3GLB1 SH3PXD2A SH3PXD2B SHB SIPA1L2 SLC12A2 SLC12A8 SLC16A1 SLC19A2 SLC1A5 SLC20A1 SLC25A4 SLC25A6 SLC2A3 SLC38A1 SLC39A14 SLC39A7 SLC39A8 SLC44A1 SLC4A7 SLC7A2 SLIT2 SLIT3 SLK SLMAP SLPI SMIM14 SMIM3 SMYD3 SNCG SNRK SNRPB SOCS3 SOD2 SOD3 SORBS1 SORBS2 SOX4 SPATS2L SPHK1 SPON2 SPRY2 SPRY4 SPSB1 SPTBN1 SPTSSA SRGAP1 SRPX SRPX2 SSPN SSR2 SSR3 ST3GAL1 STAT1 STEAP1 STEAP2 STEAP4 STOM STRAP SUB1 SUCO SULF1 SULF2 SURF4 SVEP1 SYNCRIP SYNE2 SYNM SYNPO2 TAF1D TAGLN TBX2 TCEAL9 TDO2 TESC TFG TFPI TFPI2 TFRC TGFBI TGFBR2 TGM1 TGM2 THAP2 THBS1 THBS2 THY1 TINAGL1 TIPARP TLN1 TM4SF1 TMED3 TMED9 TMEM14C TMEM158 TMEM165 TMEM167A TMEM176A TMEM176B TMEM208 TMEM45A TMEM70 TMEM74B TMEM98 TMT1A TNC TNFAIP2 TNFAIP3 TNFAIP6 TNFAIP8 TNFRSF10B TNFRSF11B TNFRSF12A TNFRSF1A TNFRSF21 TNFSF10 TNFSF14 TNNT2 TNS1 TNS3 TNXB TOP1 TPBG TPM2 TPM4 TPPP3 TRIB1 TRPC6 TSC22D1 TSC22D2 TSC22D3 TSHZ2 TSPAN4 TSPAN5 TSPAN8 TTC3 TTLL7 TUBA1A TUBA1C TUBB TUBB2A TUBB6 TWIST1 TXN TXNIP TYMP UAP1 UBL3 UGCG UGDH UGP2 UNC5B UPK1B UPK3B UTP3 VAMP5 VAPA VAT1 VCAM1 VCAN VEGFA VEGFB VGLL4 VMP1 VTN WARS1 WDR1 WDR43 WT1 WTAP WWC1 XAF1 XBP1 YIF1A YIPF5 YWHAE YWHAG ZBTB16 ZC3H12A ZFAND5 ZFC3H1 ZFHX3 ZFP36 ZFP36L2 ZFYVE21 ZNF503 ZNF593
Column: 41388_2021_2054_MOESM9_ESM.xlsx-S6_Fibroblastic_marker_genes-Gene
Caption: Supplementary Table 8

Genes (19): WNT1 WNT10A WNT10B WNT11 WNT16 WNT2 WNT2B WNT3 WNT3A WNT4 WNT5A WNT5B WNT6 WNT7A WNT7B WNT8A WNT8B WNT9A WNT9B
Column: 41388_2021_2054_MOESM7_ESM.xlsx-Tabelle1-LIGANDS
Caption: CP²E pattern (Supplementary Table 5). Focusing on the most relevant oncogenic pathways (Supplementary Table **6**)  Supplementary Table 6

Genes (7): AREG BTC EGF EPGN EREG HBEGF TGFA
Column: 41388_2021_2054_MOESM7_ESM.xlsx-Tabelle1-LIGANDS_2
Caption: CP²E pattern (Supplementary Table 5). Focusing on the most relevant oncogenic pathways (Supplementary Table **6**)  Supplementary Table 6

Genes (10): FGF1 FGF10 FGF2 FGF3 FGF4 FGF5 FGF6 FGF7 FGF8 FGF9
Column: 41388_2021_2054_MOESM7_ESM.xlsx-Tabelle1-LIGANDS_3
Caption: CP²E pattern (Supplementary Table 5). Focusing on the most relevant oncogenic pathways (Supplementary Table **6**)  Supplementary Table 6

Genes (4): VEGFA VEGFB VEGFC VEGFD
Column: 41388_2021_2054_MOESM7_ESM.xlsx-Tabelle1-LIGANDS_4
Caption: CP²E pattern (Supplementary Table 5). Focusing on the most relevant oncogenic pathways (Supplementary Table **6**)  Supplementary Table 6

Genes (14): BMP10 BMP3 FST GDF2 INHA INHBA INHBB INHBC INHBE LRRC32 LTBP1 TGFB1 TGFB2 TGFB3
Column: 41388_2021_2054_MOESM7_ESM.xlsx-Tabelle1-LIGANDS_9
Caption: CP²E pattern (Supplementary Table 5). Focusing on the most relevant oncogenic pathways (Supplementary Table **6**)  Supplementary Table 6

Genes (5): DLL1 DLL3 DLL4 JAG1 JAG2
Column: 41388_2021_2054_MOESM7_ESM.xlsx-Tabelle1-LIGANDS_10
Caption: CP²E pattern (Supplementary Table 5). Focusing on the most relevant oncogenic pathways (Supplementary Table **6**)  Supplementary Table 6

Genes (8): EFNA1 EFNA2 EFNA3 EFNA4 EFNA5 EFNB1 EFNB2 EFNB3
Column: 41388_2021_2054_MOESM7_ESM.xlsx-Tabelle1-LIGANDS_12
Caption: CP²E pattern (Supplementary Table 5). Focusing on the most relevant oncogenic pathways (Supplementary Table **6**)  Supplementary Table 6

Genes (104): CCL1 CCL11 CCL13 CCL14 CCL15 CCL16 CCL17 CCL18 CCL19 CCL2 CCL20 CCL21 CCL22 CCL23 CCL24 CCL25 CCL27 CCL28 CCL3 CCL3L1 CCL3L3 CCL4 CCL4L1 CCL4L2 CCL5 CCL7 CCL8 CX3CL1 CXCL1 CXCL10 CXCL11 CXCL12 CXCL13 CXCL14 CXCL16 CXCL17 CXCL2 CXCL3 CXCL5 CXCL6 CXCL8 CXCL9 EPO GH1 GH2 IFNA1 IFNA10 IFNA13 IFNA14 IFNA16 IFNA17 IFNA2 IFNA21 IFNA4 IFNA5 IFNA6 IFNA7 IFNA8 IFNB1 IFNG IL10 IL11 IL12A IL12B IL13 IL15 IL16 IL17A IL17B IL17C IL17D IL17F IL18 IL19 IL1A IL1B IL2 IL20 IL21 IL22 IL23A IL24 IL25 IL26 IL27 IL3 IL31 IL32 IL33 IL34 IL36A IL36B IL36G IL37 IL38 IL4 IL5 IL6 IL7 IL9 PRL THPO XCL1 XCL2
Column: 41388_2021_2054_MOESM7_ESM.xlsx-Tabelle1-LIGANDS_15
Caption: CP²E pattern (Supplementary Table 5). Focusing on the most relevant oncogenic pathways (Supplementary Table **6**)  Supplementary Table 6

Genes (10): FZD1 FZD10 FZD2 FZD3 FZD4 FZD5 FZD6 FZD7 FZD8 FZD9
Column: 41388_2021_2054_MOESM7_ESM.xlsx-Tabelle1-RECEPTORS
Caption: CP²E pattern (Supplementary Table 5). Focusing on the most relevant oncogenic pathways (Supplementary Table **6**)  Supplementary Table 6

Genes (5): EGF EGFR ERBB2 ERBB3 ERBB4
Column: 41388_2021_2054_MOESM7_ESM.xlsx-Tabelle1-RECEPTORS_2
Caption: CP²E pattern (Supplementary Table 5). Focusing on the most relevant oncogenic pathways (Supplementary Table **6**)  Supplementary Table 6

Genes (7): ACVR1 ACVR1B ACVR1C ACVR2B TGFB1 TGFBR1 TGFBR2
Column: 41388_2021_2054_MOESM7_ESM.xlsx-Tabelle1-RECEPTORS_9
Caption: CP²E pattern (Supplementary Table 5). Focusing on the most relevant oncogenic pathways (Supplementary Table **6**)  Supplementary Table 6

Genes (13): EPHA1 EPHA2 EPHA3 EPHA4 EPHA5 EPHA6 EPHA7 EPHA8 EPHB1 EPHB2 EPHB3 EPHB4 EPHB6
Column: 41388_2021_2054_MOESM7_ESM.xlsx-Tabelle1-RECEPTORS_12
Caption: CP²E pattern (Supplementary Table 5). Focusing on the most relevant oncogenic pathways (Supplementary Table **6**)  Supplementary Table 6

Genes (66): ACKR1 ACKR2 ACKR3 ACKR4 CCR1 CCR10 CCR2 CCR3 CCR4 CCR5 CCR6 CCR7 CCR8 CCR9 CCRL2 CX3CR1 CXCR1 CXCR2 CXCR3 CXCR4 CXCR5 CXCR6 EPOR IFNAR1 IFNAR2 IFNGR1 IFNGR2 IFNLR1 IL10RA IL10RB IL11RA IL12RB1 IL12RB2 IL13RA1 IL13RA2 IL15RA IL17RA IL17RB IL17RC IL17RD IL17RE IL18R1 IL1R1 IL1R2 IL20RA IL20RB IL21R IL22RA1 IL22RA2 IL27RA IL2RA IL2RB IL2RG IL31RA IL33R IL36R IL3RA IL4R IL5RA IL6R IL7R IL9R MPL PITPNM3 PRLR XCR1
Column: 41388_2021_2054_MOESM7_ESM.xlsx-Tabelle1-RECEPTORS_15
Caption: CP²E pattern (Supplementary Table 5). Focusing on the most relevant oncogenic pathways (Supplementary Table **6**)  Supplementary Table 6

Genes (5): CD68 JCHAIN KIT MS4A1 PTPRC
Column: 41388_2021_2054_MOESM14_ESM.xlsx-Main_cell_type_marker_genes-Unnamed_1
Caption: were adapted from Habermann et al. [69]. and Tata and Rajagopal [70] (Supplementary Table **13**)  Supplementary Table 13

Genes (5): ACTA2 LUM MYLK PDGFRA PDGFRB
Column: 41388_2021_2054_MOESM14_ESM.xlsx-Main_cell_type_marker_genes-Unnamed_14
Caption: were adapted from Habermann et al. [69]. and Tata and Rajagopal [70] (Supplementary Table **13**)  Supplementary Table 13

Genes (6): APOC1 C1QA CD68 FABP4 LYZ MARCO
Column: 41388_2021_2054_MOESM14_ESM.xlsx-Main_cell_type_marker_genes-Immune_cell_types
Caption: were adapted from Habermann et al. [69]. and Tata and Rajagopal [70] (Supplementary Table **13**)  Supplementary Table 13

Genes (5): CD14 CD69 CSF1R LGMN LYZ
Column: 41388_2021_2054_MOESM14_ESM.xlsx-Main_cell_type_marker_genes-Unnamed_19
Caption: were adapted from Habermann et al. [69]. and Tata and Rajagopal [70] (Supplementary Table **13**)  Supplementary Table 13

Genes (5): CD14 FCN1 LYZ S100A12 S100A9
Column: 41388_2021_2054_MOESM14_ESM.xlsx-Main_cell_type_marker_genes-Unnamed_20
Caption: were adapted from Habermann et al. [69]. and Tata and Rajagopal [70] (Supplementary Table **13**)  Supplementary Table 13

Genes (972): ABHD17A ABRACL ACAT2 ACP1 ACTR3 ACYP1 ADAM28 ADGRG1 ADRM1 AHI1 AHSA1 AIM2 AIP AKAP5 AKNA AKR1C3 AKR7A2 ALG5 ALOX5AP ALYREF ANAPC11 ANKRD28 ANLN ANP32A ANP32B ANP32E ANXA1 ANXA5 ANXA6 AP2S1 APMAP APOBEC3C APOBEC3G AREG ARHGAP11A ARHGAP24 ARHGDIA ARHGDIB ARID5B ARL4C ARL6IP1 ARL6IP4 ARPC1B ARPC4 ARPC5 ARPC5L ASF1B ASPM ATAD2 ATAD5 ATF3 ATM ATP2B1 ATP5F1A ATP5F1B ATP5F1C ATP5F1D ATP5IF1 ATP5MC1 ATP5MC2 ATP5MC3 ATP5MF ATP5MG ATP5PB ATP5PF ATP5PO AURKA AURKAIP1 AURKB BAG3 BANF1 BANK1 BARD1 BASP1 BATF BAX BAZ1B BCL11A BCL2A1 BICDL1 BIN2 BIRC5 BLK BLOC1S1 BRCA1 BRCA2 BRK1 BST2 BUB1 BUB1B BUB3 C12orf75 C1QBP C1orf21 C1orf56 C4BPA CACYBP CADM1 CALM3 CAP1 CAPZB CARHSP1 CBX3 CBX5 CCAR1 CCDC167 CCDC34 CCDC50 CCL3 CCL4 CCL4L2 CCL5 CCNA2 CCNB1 CCNB2 CCND3 CCT2 CCT3 CCT4 CCT5 CCT6A CCT7 CCT8 CD164 CD19 CD22 CD24 CD247 CD27 CD37 CD38 CD3D CD3G CD4 CD40 CD47 CD55 CD7 CD74 CD79A CD79B CD83 CD8A CD8B CD96 CDC123 CDC20 CDC25B CDC42SE1 CDCA2 CDCA3 CDCA4 CDCA5 CDCA7 CDCA8 CDK1 CDK2AP2 CDKN2A CDKN3 CDT1 CEBPD CENPA CENPE CENPF CENPH CENPK CENPM CENPN CENPU CENPW CENPX CEP152 CEP55 CEP57 CEP78 CHAF1A CHCHD10 CHCHD2 CHD4 CHEK1 CHORDC1 CHST2 CIITA CIP2A CKAP2 CKAP2L CKAP5 CKLF CKS1B CKS2 CLEC2B CLEC2D CLIC1 CLIC3 CLPTM1L CLSPN CLTA CMC1 CMC2 CMTM6 CNTRL COBLL1 COPE COPS3 CORO1A COTL1 COX5A COX6A1 COX6C COX7A2 COX7B COX8A COXFA4 CREB3L2 CRELD2 CRTAM CSF1 CSNK2B CST3 CST7 CTBP2 CTCF CTLA4 CTSC CTSH CTSW CTSZ CX3CR1 CXCL13 CYBB CYC1 CYRIB DAPP1 DAZAP1 DBF4 DBI DCK DCP2 DCPS DCTN3 DCXR DDX39A DDX46 DEDD2 DEK DERL1 DERL3 DHFR DIAPH3 DLGAP5 DNAJA4 DNAJB1 DNAJB4 DNAJB9 DNAJC1 DNAJC3 DNAJC8 DNAJC9 DNMT1 DRAM2 DRAP1 DSTN DTL DTYMK DUSP4 DUSP5 DUT E2F8 EAF2 EBP ECT2 EFHD2 EID1 EIF2S2 EIF3A EIF3I EIF5A ENO1 ENSA ENTPD1 EPSTI1 ERH ERLEC1 ESCO2 ETFB EVL EWSR1 EXOSC8 EZH2 FABP5 FAM111A FAM111B FANCA FANCI FBXO5 FBXW7 FCER1G FCGR3A FCMR FCRL5 FDPS FEN1 FGFBP2 FIBP FKBP11 FKBP1A FKBP2 FKBP3 FKBP4 FLNA FNDC3A FOSL2 FOXM1 GBP1 GBP2 GBP5 GFOD1 GGCT GGH GINS2 GK5 GLRX5 GMFG GMNN GMPS GNAI2 GNG2 GNG5 GNLY GNPTAB GPR183 GPR65 GSAP GSTO1 GSTP1 GTF2A2 GTF3A GTF3C6 GTSE1 GZMA GZMB GZMH GZMK GZMM H1-10 H1-2 H1-3 H1-4 H1-5 H2AX H2AZ1 H2AZ2 H4C3 HADHA HAT1 HAUS1 HCST HDAC1 HDGF HDLBP HELLS HERPUD1 HINT2 HIPK2 HIRIP3 HJURP HLA-DMA HLA-DMB HLA-DPA1 HLA-DPB1 HLA-DQA1 HLA-DQB1 HLA-DRA HLA-DRB1 HM13 HMGA1 HMGB2 HMGB3 HMGN1 HMGN2 HMGN3 HMMR HNRNPA1 HNRNPA3 HNRNPAB HNRNPC HNRNPD HNRNPF HNRNPK HNRNPM HNRNPR HOPX HP1BP3 HPRT1 HSD17B10 HSP90B1 HSPA13 HSPA1A HSPA1B HSPA5 HSPA6 HSPB1 HSPD1 HSPE1 HSPH1 HTATSF1 HVCN1 ICOS ID3 IDH2 IER5 IFI16 IFI30 IFI6 IFITM2 IFNG IFT25 IGFBP7 IKZF3 IL2RB IL7R ILF2 ILF3 IRF8 ISG15 ISG20 ITGAE ITGAL ITGB1BP1 ITGB2 ITM2A ITM2C JAK1 JCHAIN JPT1 JSRP1 KDELR1 KDELR2 KHDRBS1 KIF11 KIF14 KIF15 KIF20B KIF22 KIF23 KIF2A KIF2C KIF4A KIFC1 KLF2 KLF3 KLRB1 KLRC2 KLRD1 KLRF1 KLRG1 KNL1 KPNA2 KPNB1 LAG3 LAPTM5 LBR LCK LCP1 LDHA LDHB LDLRAD4 LIG1 LITAF LMAN1 LMNB1 LPCAT1 LRR1 LSM2 LSM3 LSM4 LSM5 LSP1 LTB LY6E LY86 LY9 LYAR LYN LYST MACROH2A1 MAD2L1 MAD2L2 MAF MAGOH MAGOHB MANF MAP2K2 MAP3K8 MAPK1 MAPRE2 MARCHF1 MARCKS MASTL MATK MAZ MBD2 MBP MCM10 MCM3 MCM4 MCM5 MCM6 MCM7 MDH1 MEF2C MELK METRNL MIS18BP1 MKI67 MND1 MPC2 MPHOSPH9 MRPL11 MRPL13 MRPL18 MRPL22 MRPL47 MRPL51 MRPS16 MRPS34 MRPS6 MS4A1 MSN MT-ND6 MT2A MTHFD2 MTSS1 MUC1 MXD3 MYBL1 MYBL2 MYDGF MYO1F MYOM2 MZB1 MZT1 MZT2A MZT2B NAA38 NANS NAP1L1 NAP1L4 NAPSA NASP NCAPD2 NCAPD3 NCAPG NCAPG2 NCAPH NCAPH2 NCF1 NCOA3 NCOR2 NCR3 NDC80 NDUFA12 NDUFAB1 NDUFB10 NDUFB11 NDUFB2 NDUFB3 NDUFB8 NDUFC2 NDUFS6 NDUFS8 NDUFV1 NDUFV2 NEDD8 NFATC2IP NFE2L2 NFKBID NHP2 NKG7 NME1 NONO NOP56 NOP58 NR4A1 NSD2 NUCB2 NUCKS1 NUDC NUDCD2 NUDT1 NUDT21 NUDT5 NUF2 NUP210 NUSAP1 ORAI2 ORC6 OSTC PA2G4 PARK7 PARP1 PARP14 PAX5 PAXX PBK PCBP2 PCLAF PCMT1 PCNA PCNT PDAP1 PDCD5 PDE3B PDIA4 PDIA6 PDK1 PDS5B PGAM1 PGK1 PGP PHACTR1 PHB1 PHB2 PHF19 PIGR PIM2 PIN1 PIP4K2A PKIG PKM PLAAT4 PLAC8 PLEK PLP2 PLPP5 PMF1 PMVK POLD3 POLQ POLR3K POMP POU2AF1 POU2F2 PPA1 PPDPF PPIB PPM1G PPP1CA PPP1CC PPP1R14B PPP4C PRC1 PRDM2 PRDX3 PRDX4 PRDX6 PRELID1 PRF1 PRKCB PRKDC PRSS23 PSIP1 PSMA1 PSMA2 PSMA3 PSMA4 PSMA5 PSMA7 PSMB1 PSMB2 PSMB3 PSMB6 PSMB7 PSMB8 PSMB9 PSMC3 PSMC5 PSMD1 PSMD13 PSMD14 PSMD2 PSMD7 PSMD8 PSME1 PSME2 PSMG2 PTGDR PTGDS PTGES3 PTMS PTP4A2 PTPN12 PTPN22 PTPN4 PTPN7 PTPRE PTTG1 PUF60 PYHIN1 RAB27A RAB29 RAB30 RAB5IF RAB8A RABAC1 RABL6 RAC2 RACGAP1 RAD21 RAD51AP1 RAD51C RALGPS2 RALY RAN RANBP1 RAP1B RAP2B RASSF1 RBBP4 RBBP7 RBBP8 RBM17 RBM3 RBM8A RBPJ RBX1 RCC2 RECQL RFC1 RFC4 RGCC RGS1 RGS10 RGS2 RHEB RHOA RHOB RIF1 RIPOR2 RNASEH2B RNASEH2C RNASET2 RNPS1 RPA3 RPL39L RPN2 RPS27L RRBP1 RRM1 RRM2 RRP7A RTRAF RUNX3 S100A11 S1PR5 SAA1 SAC3D1 SAE1 SAMD3 SCGB1A1 SCGB3A1 SCGB3A2 SDC1 SDF2L1 SEC11A SEC11C SEC61B SEL1L SELENOM SELENOS SELL SEM1 SEPTIN7 SERBP1 SERP1 SESN3 SET SF3B2 SF3B5 SF3B6 SFTA2 SGO1 SGO2 SH2D1B SHCBP1 SIRAL2 SIVA1 SKA2 SLA SLAMF7 SLBP SLC25A3 SLC25A5 SLPI SMC1A SMC2 SMC3 SMC4 SMIM14 SMS SNRNP25 SNRNP40 SNRPA1 SNRPB SNRPC SNRPD1 SNRPD2 SNRPD3 SNRPE SNRPF SNRPG SNX2 SOD1 SORL1 SP110 SPAG4 SPATS2 SPC25 SPCS1 SPCS2 SPCS3 SPIB SPN SPOCK2 SPON2 SPP1 SRI SRM SRP9 SRPRB SRSF10 SRSF3 SRSF4 SRSF9 SSBP1 SSNA1 SSR3 SSR4 SSRP1 STAT1 STMN1 STOML2 STX7 SUMO1 SUMO2 SUPT16H SUZ12 SWAP70 SYNCRIP SYNE1 SYNE2 SYNGR2 SYPL1 SYTL3 TACC3 TAF15 TALDO1 TAP1 TBX21 TCF4 TCP1 TENT5C TES TFDP1 TFDP2 TGFB1 THRAP3 TIGIT TIMM10 TIPRL TK1 TLE4 TLE5 TLN1 TLR10 TMED9 TMEM106C TMEM154 TMEM160 TMEM208 TMEM59 TMPO TNFRSF13B TNFRSF13C TNFRSF17 TNFRSF18 TNFRSF4 TNFRSF9 TNFSF9 TOP2A TOPBP1 TPD52 TPGS2 TPI1 TPM3 TPM4 TPR TPRKB TPST2 TPX2 TRAPPC1 TRIM28 TRIM38 TRIR TROAP TTC38 TTF2 TUBA1B TUBA1C TUBA4A TUBB TUFM TWF2 TXK TXN TXNDC15 TXNL4A TYMS TYROBP UBA2 UBALD2 UBE2C UBE2D2 UBE2I UBE2J1 UBE2L3 UBE2L6 UBE2M UBE2N UBE2S UBE2T UBXN4 UFD1 UHRF1 UQCC2 UQCR10 UQCRFS1 UQCRH UQCRQ USP1 VBP1 VCAM1 VDAC1 VDAC2 VDAC3 VPREB3 VPS29 VPS37B VRK1 WDR1 WDR54 WDR76 WEE1 XBP1 XCL2 XPO1 XRCC5 XRCC6 YEATS4 YWHAB YWHAE YWHAH YWHAQ ZBTB1 ZCRB1 ZDHHC12 ZEB2 ZFAND2A ZNF331 ZNF706 ZNRF1 ZWINT
Column: 41388_2021_2054_MOESM11_ESM.xlsx-S8_Lymphoid_marker_genes-Gene
Caption: Atlas (TCGA) lung adenocarcinoma cohort encompassing 533 patients (for marker genes see Supplementary Tables 7–**10**)  Supplementary Table 10

Genes (272): ADGRG5 ADGRL1 ADORA2B ADORA3 ADRB2 ALOX5 ANXA1 APP AXL BMP2 BMP7 BTLA C3 C5 C5AR1 CADM1 CADM3 CCL2 CCL21 CCL3 CCL3L1 CCL4 CCL4L2 CCL5 CCR1 CCR10 CCR2 CCR5 CCR6 CCR7 CCRL2 CD160 CD1D CD2 CD200 CD226 CD27 CD28 CD40 CD40LG CD44 CD46 CD47 CD48 CD52 CD55 CD6 CD70 CD72 CD74 CD80 CD8A CD96 CD99 CDH1 CEACAM1 CEACAM5 CEACAM6 CLEC2B CMKLR1 COL10A1 COL11A1 COL12A1 COL13A1 COL14A1 COL15A1 COL16A1 COL17A1 COL18A1 COL1A1 COL1A2 COL21A1 COL24A1 COL26A1 COL27A1 COL3A1 COL4A1 COL4A2 COL4A3 COL4A4 COL4A5 COL5A1 COL5A2 COL5A3 COL6A1 COL6A2 COL6A3 COL6A5 COL6A6 COL7A1 COL8A1 COL8A2 COL9A2 COPA CRTAM CSF1 CSF1R CTLA4 CX3CR1 CXADR CXCL10 CXCL11 CXCL12 CXCL17 CXCL2 CXCR3 CXCR6 DLL1 DPP4 DSC2 EDN2 EFNA1 EFNA3 EFNA4 EFNA5 EFNB2 EGFR EPHA1 EPHA2 EPHA3 EPHA4 EPHB1 EPHB2 EPHB3 EPHB4 EPOR ERBB3 EREG ESAM F10 F11R FAM3C FAS FBN1 FCGR2A FGF1 FGF18 FGF2 FGF7 FGFR1 FGFR2 FGFR3 FGFR4 FLT1 FLT3 FN1 FPR3 FZD6 FZD7 GDF11 GRN HGF HLA-A HLA-B HLA-C HLA-DPA1 HLA-DPB1 HLA-DRB1 HLA-E HLA-F HLA-G ICAM1 ICAM2 ICAM3 ICAM4 ICOSLG IDE IFNE IFNG IGF1 IGFL2 IL15 IL1B IL6 JAG1 JAM2 JAM3 KDR KLRB1 LAIR1 LAMA3 LAMC1 LAMP1 LGALS9 LGR4 LGR5 LIFR LILRA4 LRP5 LRP6 LTBR MDK MERTK MET MIF NAMPT NCAM1 NCR3 NECTIN1 NECTIN2 NMU NOTCH1 NOTCH2 NOTCH3 NOTCH4 NRG1 NRP1 NRP2 OSMR PDCD1 PDGFA PDGFB PDGFRA PDGFRB PECAM1 PGRMC2 PLAUR PLD2 PLXNB1 PLXNB2 PLXNC1 PODXL PROS1 PTGIR PTHLH PTN PTPRC PVR ROS1 SAA1 SCGB3A1 SCT SELL SEMA3E SEMA4A SEMA7A SIRPA SPN SPP1 TFF1 TFRC TGFB1 TGFB2 TGFB3 THBS1 THY1 TIGIT TIMP1 TNC TNF TNFRSF10A TNFRSF10B TNFRSF11B TNFRSF17 TNFRSF1A TNFRSF1B TNFSF10 TNFSF11 TNFSF12 TNFSF14 TNFSF15 TNFSF4 TNFSF9 TYRO3 VCAM1 VEGFA WNT2 WNT2B WNT3 WNT5A WNT7B XCL1
Column: 41388_2021_2054_MOESM6_ESM.xlsx-CellphoneDB_interactions-gene_a
Caption: between tumor cells and cancer-associated myofibroblast cluster 2 of the CP²E pattern (Supplementary Table **5**)  Supplementary Table 5

Genes (258): ADGRE5 ADGRG5 ADGRV1 ADRB2 ALCAM ALOX5AP ANTXR1 APP AREG ARF1 AXL BAG6 BMP2 BMP3 BMP4 BMP5 BMP7 BST2 BTC C3AR1 C5AR1 C5AR2 CADM1 CADM3 CADM4 CCL11 CCL13 CCL18 CCL19 CCL20 CCL23 CCL26 CCL28 CCL4L2 CCL7 CCL8 CCR1 CCR10 CCR2 CCR5 CCR7 CD1D CD200R1 CD209 CD226 CD244 CD274 CD34 CD38 CD40LG CD44 CD47 CD58 CD70 CD80 CD83 CD86 CD96 CEACAM1 CEACAM5 CEACAM6 CELSR2 CELSR3 CKLF CLEC2D COLEC12 COPA CSF1 CX3CL1 CXCL12 CXCL16 CXCL9 CXCR3 CXCR4 DAG1 DPP4 DSG2 EDNRA EFNA3 EFNA4 EFNA5 EFNB1 EFNB2 EGFR ENTPD1 EPB41L1 EPHA1 EPHA2 EPHA3 EPHA4 EPHA7 EPHB1 EPHB2 EPHB3 EPHB4 ESAM FAM3B FAM3C FAS FASLG FGF7 FGFR1 FGFR2 FGFR3 FGFR4 FGFRL1 FLT1 FLT3LG FPR1 FPR2 FPR3 FZD1 FZD2 FZD3 FZD4 FZD5 GAL GAS6 GDF10 GDF11 GDF5 GDNF GHRL GPR35 GRN HAVCR2 HBEGF HEBP1 HGF HLA-E HRH1 ICOS IDE IGF1R IGFLR1 IL10 IL15 IL15RA IL1A IL1B IL1RN IL33 IL34 IL6 IL7 INHBA INHBB ITGAL JAG1 JAG2 JAM3 KDR KIR3DL1 KIR3DL2 KITLG KLRC1 KLRC2 KLRF1 KLRG1 LCK LGR4 LIF LILRB1 LILRB2 LILRB4 LRP1 LSR LTB LTBR MARCO MET MIF MRC1 MRC2 MS4A4A NCAM1 NCR3LG1 NECTIN1 NECTIN2 NECTIN3 NECTIN4 NETO2 NMUR1 NOTCH1 NOTCH2 NOTCH3 NOTCH4 NRG1 OGN OSM P2RY6 PDCD1LG2 PDGFC PDGFD PDGFRA PDGFRB PGF PILRA PLXND1 PTGER4 PTH1R PTN PTPRK PTPRS PTPRZ1 RARRES2 RIPK1 ROR1 ROR2 RPS19 RSPO3 SCGB3A1 SCTR SELL SELPLG SEMA3A SEMA3C SEMA3F SEMA4C SEMA4D SEMA6D SEMA7A SIGLEC1 SIGLEC10 SIRPA SIRPG SLC1A5 SLC7A1 SMO SORL1 SORT1 SPN TGFA TGFB1 TGFBR3 TIGIT TNFRSF10D TNFRSF11A TNFRSF12A TNFRSF14 TNFRSF17 TNFRSF1A TNFRSF1B TNFRSF25 TNFRSF4 TNFRSF9 TNFSF10 TNFSF13B TNFSF9 TYRO3 VEGFA VEGFB VEGFC VIPR1 VSIR WNT3 WNT5A XPR1
Column: 41388_2021_2054_MOESM6_ESM.xlsx-CellphoneDB_interactions-gene_b
Caption: between tumor cells and cancer-associated myofibroblast cluster 2 of the CP²E pattern (Supplementary Table **5**)  Supplementary Table 5

Paper: PMC8677623 (part 1 of 3)
